Paper: PMC3644282 (part 11 of 13)
Gene lists read by software from the paper's tables and supplementary files (Rummagene). Names were converted to human gene symbols, whatever the organism studied; row order is not kept.

Column: 1471-2164-14-110-S3.xls-Contextual_Gene_Set_TCGA-GBM-Unnamed_83
Caption: to immune systems, as the 10 most statistically significant annotations are listed in Table **3**  Additional file 3supplementary_data.xls, 3406K  Click here for file
Genes (58): AADAC, ADAMTSL5, ARHGAP32, BCCIP, BRWD1, C1RL, C8orf76, CCT2, DDX27, DHX37, EDC3, EID1, ERI1, ESRP2, FOXA2, GCNT3, GLG1, GNAO1, GNB1, GTF2H5, KATNBL1, KLF15, LRRC37A3, MND1, MROH6, MTSS2, NCAPH, NEIL1, NME1, NPFFR2, NR1H3, OR10H2, OR2A14, PARL, PCDHGA7, PDC, PDCD1, PHF20L1, PLD4, PLOD2, PRSS8, PTGDS, RPL31, SACK1F, SEC14L2, SEC22C, SIN3A, SNRPD3, TINCR, TMEM45B, TMSB10, TOM1L1, TRPV2, TTC22, URGCP, VPS37A, ZFYVE16, ZNF33A

Column: 1471-2164-14-110-S3.xls-Contextual_Gene_Set_TCGA-GBM-Unnamed_84
Caption: to immune systems, as the 10 most statistically significant annotations are listed in Table **3**  Additional file 3supplementary_data.xls, 3406K  Click here for file
Genes (56): ABCA5, ARPC3, ATAT1, ATG2A, AVP, BCAP31, CALML3, CAPN7, CBARP, CIZ1, CLASP1, COLEC12, CPA2, CTSB, DNAH8, E2F3, EEF1B2, EPHX3, FABP5, FKBP10, GCNT3, GHRHR, GIMAP6, GPX2, GTPBP4, HAPLN4, HGD, HTRA2, HYAL1, LLGL2, MIEF1, MRGPRE, NR5A2, NSMF, NYNRIN, ODAPH, OR10K2, OR2G2, OR2W1, PABPC1, PCNX1, PDS5A, PLXDC1, POLR2A, PSPC1, RAET1E, REN, RHOD, SAMD4B, SHLD2, SLC52A2, SQSTM1, SUPT4H1, TAF1B, TDP2, TMEM120A

Column: 1471-2164-14-110-S3.xls-Contextual_Gene_Set_TCGA-GBM-Unnamed_85
Caption: to immune systems, as the 10 most statistically significant annotations are listed in Table **3**  Additional file 3supplementary_data.xls, 3406K  Click here for file
Genes (53): ADAMTS4, ADH5, AGR2, AKR1E2, ANGPTL4, ARFGAP1, ATAD3A, C17orf75, C1GALT1C1, C1orf116, CCAR2, CRK, DUSP11, EP400, FOXD3, GAS2L2, GFUS, GPR107, GSTO1, GTF3C1, IMPA1, IMPDH1, ISCA2, KCNK10, KCTD19, KDELR2, MAT1A, MRPL41, MRPS12, MTA3, NAT14, NDUFB7, NPBWR2, PAPSS1, PIK3R2, PPCS, PROM1, PSMG1, RBM14, RIF1, RNF151, RPS6KB1, SLC37A1, SMC3, SPIRE1, TP73, TRPV3, TSBP1, TULP1, XPO1, ZNF318, ZNF346, ZNF778

Column: 1471-2164-14-110-S3.xls-Contextual_Gene_Set_TCGA-GBM-Unnamed_86
Caption: to immune systems, as the 10 most statistically significant annotations are listed in Table **3**  Additional file 3supplementary_data.xls, 3406K  Click here for file
Genes (55): ABL2, ACAP3, ANKS4B, ATP6AP1, BOP1, BTF3, C1orf116, CCDC174, CCDC90B, CDC50B, CHID1, COX11, CXCL14, CYP2S1, DHH, FAM120B, GAS2, GTF3C4, H2AC1, HACL2, HELLS, HSF2BP, KIAA0825, LHFPL6, MAGEA10, MICOS13, MRPS23, MYL4, NBR1, OBP2B, OR1F1, OR1L4, OTUD4, PACSIN3, PIAS4, POGZ, PSD2, PSMD13, SCGN, SCO1, SFI1, SFR1, SLC6A18, SMIM11, SMIM14, SMOC1, SPNS3, SRGN, TAS2R13, TBCB, TOP1, TREML2, TSC22D4, ZBTB40, ZDHHC24

Column: 1471-2164-14-110-S3.xls-Contextual_Gene_Set_TCGA-GBM-Unnamed_87
Caption: to immune systems, as the 10 most statistically significant annotations are listed in Table **3**  Additional file 3supplementary_data.xls, 3406K  Click here for file
Genes (56): AGFG1, ANKS4B, BLVRA, CBLC, CHCHD7, CLCN6, COL10A1, CRYL1, CXCR5, ENOSF1, FAM120B, FAM43B, FASTK, GLYR1, GNRH2, GUK1, IL37, JADE1, KIF13B, MACF1, MAGI1, MED24, MFHAS1, MRPL16, MRPS11, NAV1, NDUFB7, NEK6, NOTUM, NT5C3B, OSGEPL1, PALD1, PAPSS1, PKLR, PLP2, RAB30, RANGRF, RARRES1, RIPK4, S100A2, SEC63, SEMG1, SF3B2, SH3BGRL3, SLC29A2, SLC30A2, SMNDC1, STARD9, STRIP1, SUFU, THRA, THUMPD2, TLR10, TMEM256, UBE2D3, ZNF438

Column: 1471-2164-14-110-S3.xls-Contextual_Gene_Set_TCGA-GBM-Unnamed_88
Caption: to immune systems, as the 10 most statistically significant annotations are listed in Table **3**  Additional file 3supplementary_data.xls, 3406K  Click here for file
Genes (53): ACP4, ADGRG3, ANXA2, BARX2, C10orf53, C1D, CDH20, CEP250, COL16A1, CREG1, DDX5, DHX58, FGFR1, GOLGA4, GPT2, KATNBL1, KLF16, KLHL23, KRTAP13-3, LIN7C, MAP3K11, MVB12B, NBN, NDNF, OSTF1, P3H2, PCDHB7, PCNX1, PNLIPRP1, RIPK4, RNASEH2A, RPL6, RPRD1B, SLN, SNAI1, SNX17, SPIB, SYAP1, TCF4, TDRD10, TKTL2, TLR4, TNPO2, TPH2, TRIM6-TRIM34, TRIO, TUBB8, VPS37A, WNK3, ZBTB44, ZDHHC19, ZNF770, ZZEF1

Column: 1471-2164-14-110-S3.xls-Contextual_Gene_Set_TCGA-GBM-Unnamed_89
Caption: to immune systems, as the 10 most statistically significant annotations are listed in Table **3**  Additional file 3supplementary_data.xls, 3406K  Click here for file
Genes (53): ABHD11, ACTR3, ADAMTSL5, AMOT, ANKMY2, ATP6AP1, BARX2, BPIFB6, CARD19, CCDC78, CLASP1, COL5A1, CRYBG2, DTD1, ECT2L, EEF1B2, EIF3B, ENPP3, EP400, GDI2, GPR173, HIPK2, HNF4G, KDELR2, KLK9, L3MBTL1, LAMTOR2, LRRC37A2, LRRC43, MEST, MS4A2, NEUROG3, NKAIN4, NTS, OR2A12, OR51G1, PHLPP1, PLPP7, PRDM7, PXN, RNASEH2A, SCYL3, SESTD1, SPRR1A, SUGT1, TBCB, TIMM10B, TOMM20L, WASHC4, WFDC2, ZNF254, ZNF615, ZNF711

Column: 1471-2164-14-110-S3.xls-Contextual_Gene_Set_TCGA-GBM-Unnamed_90
Caption: to immune systems, as the 10 most statistically significant annotations are listed in Table **3**  Additional file 3supplementary_data.xls, 3406K  Click here for file
Genes (54): AK8, AP2B1, ARHGEF2, ARV1, C18orf54, CDC42BPG, CDIN1, CHD6, CHP2, CYB5R2, DHX15, DUSP11, EIF2B3, FKBP11, FREM1, GDAP1L1, GOLGA1, GOLGA4, HELQ, HS3ST3A1, IFT20, IMPA2, KAT7, KLF1, KLK1, KRT76, MATR3, MAVS, NCAPD3, NFE2, NUDT8, OPLAH, OR4D9, P3H2, POLR3D, PTP4A1, RCBTB1, RIF1, RNF125, SF3B2, SLC39A4, SLC6A6, SNX17, SPNS3, TARS2, TBX6, TIMM22, TJP2, TRPV5, TXNDC12, WBP1L, XDH, ZNF174, ZNF510

Column: 1471-2164-14-110-S3.xls-Contextual_Gene_Set_TCGA-GBM-Unnamed_91
Caption: to immune systems, as the 10 most statistically significant annotations are listed in Table **3**  Additional file 3supplementary_data.xls, 3406K  Click here for file
Genes (55): ADAM12, ALS2CL, AOAH, ASIC1, ATG4B, CCDC183, CCS, CD59, CEP83, CHGA, CNMD, CSNK1G2, CTSG, CYP1A1, CYP2B6, DDX42, DHRS2, DNAJC19, E2F3, EP400, GNG5, GRPEL1, HBE1, HEXB, HYAL3, LMNB2, MACROH2A2, NDFIP1, NDOR1, NDUFA13, OR10J5, OR10R2, OR1E1, OXER1, PAAF1, PLA2G6, PLCB2, PNKP, PPWD1, PSMA1, PTGS1, PTPN14, PTPN9, SASH1, SH3BGR, SLC25A16, TCF4, TFF1, TIMM8A, TMC8, TNFRSF13B, TTC9, XYLT2, ZFAND6, ZNF512

Column: 1471-2164-14-110-S3.xls-Contextual_Gene_Set_TCGA-GBM-Unnamed_92
Caption: to immune systems, as the 10 most statistically significant annotations are listed in Table **3**  Additional file 3supplementary_data.xls, 3406K  Click here for file
Genes (54): ADAMTS15, AGAP2, AIG1, AMMECR1L, ANKLE1, ANO2, AP1M2, ARPC3, ARRDC1, ATP5MC2, BARHL2, CGA, CSDE1, DCBLD1, DLG2, ELOA, ENAH, ENOPH1, EVI2A, GCNT3, ICMT, INTS12, IQCE, KTI12, LRRC75A, MTG1, NANOG, NAT8, NDUFS6, NFAM1, OSTF1, PABPC5, PIK3R5, PROZ, PUM3, QSOX1, RRP1, RXFP4, SLC35E1, SMC3, SMPD1, TGFBR1, TIAL1, TMEM256, TMPRSS5, TPGS1, TSC2, VPS39, YIF1B, ZFAT, ZNF514, ZNF534, ZNF546, ZNF711

Column: 1471-2164-14-110-S3.xls-Contextual_Gene_Set_TCGA-GBM-Unnamed_93
Caption: to immune systems, as the 10 most statistically significant annotations are listed in Table **3**  Additional file 3supplementary_data.xls, 3406K  Click here for file
Genes (54): ACP2, APEX2, AQP10, BOP1, C20orf96, CASP10, CC2D1A, CCDC7, CEACAM4, CRIPTO, CTSW, CYB5R3, DDX54, DUSP5, FNDC5, FTMT, GH1, GJB1, GLRX, GNA13, GOSR1, HPN, HSD17B7, KIR2DS4, KRTAP13-3, MAD2L1, MRPS30, MTFP1, NALF2, NBR1, NFE2, NMNAT1, NTS, OSTC, PABPC5, RAB34, RASSF5, RBM10, RNF151, RPS6KA4, SGMS2, SHB, SLC39A5, SRSF4, TCAIM, TMEM120A, TMEM94, TNPO2, TYR, UPK3A, XXYLT1, ZNF275, ZSCAN2, ZWINT

Column: 1471-2164-14-110-S3.xls-Contextual_Gene_Set_TCGA-GBM-Unnamed_94
Caption: to immune systems, as the 10 most statistically significant annotations are listed in Table **3**  Additional file 3supplementary_data.xls, 3406K  Click here for file
Genes (52): ABHD2, ADM, ADORA3, ADRM1, ANO8, ASCC1, BATF3, BOD1L2, CAPN1, CCDC34, CD1E, CLDN15, CRYBG2, CSH2, DNAI7, EPS8L2, FBXO42, FCSK, FETUB, FOXO3, GTF3C4, GTSF1, IFT20, IL13RA1, KIAA1549, KLF12, KLK14, KRTAP15-1, LMTK3, LRRC37B, MACO1, MARK3, MRPL54, OCIAD2, OR6A2, PLA2G2A, POLR2B, POT1, RFX3, RNF113A, S100P, SESTD1, SLC15A2, SLC18B1, SLC25A47, SPANXC, STK11, TMEM101, TPBG, TTC13, UBE2T, ZNF500

Column: 1471-2164-14-110-S3.xls-Contextual_Gene_Set_TCGA-GBM-Unnamed_95
Caption: to immune systems, as the 10 most statistically significant annotations are listed in Table **3**  Additional file 3supplementary_data.xls, 3406K  Click here for file
Genes (51): AHNAK, ALG10B, ANKRD36B, APOA5, ARID3A, ARL13B, BAHCC1, BPIFA3, BRINP3, CAMSAP2, CCNK, COL20A1, COQ10A, DAO, DPH3, ENTPD8, EPN2, F3, GH2, GPC3, GSTA5, HPF1, HSFX1, LARGE2, LRRN1, MOB3B, MRPL30, MRPS15, MRPS23, MYLK, NFATC2IP, PBX2, PDC, PHF3, PRDX3, PRSS8, RNF10, SCFD2, SETD1A, SF3B2, SH2D3A, SIRPG, SLC17A1, TENT5B, TRIM36, TRIM52, TTC21A, YTHDC2, ZNF500, ZNF512, ZSCAN12

Column: 1471-2164-14-110-S3.xls-Contextual_Gene_Set_TCGA-GBM-Unnamed_96
Caption: to immune systems, as the 10 most statistically significant annotations are listed in Table **3**  Additional file 3supplementary_data.xls, 3406K  Click here for file
Genes (51): ANAPC13, ARPC3, ATG4B, ATP5F1E, BCKDHA, CARD11, CCNP, CHERP, CNOT1, CRYBG2, CTR9, DAB1, DICER1, DMWD, DNAJA2, DUOXA1, ENOPH1, FGF21, FPR1, GPBAR1, HEXB, KCNA7, MAGEA8, MAGEC2, MAGEF1, MN1, MRGPRF, MRPL34, NALF2, PLXDC1, PPARG, PUSL1, RNASE13, RNF39, RRP9, RSPH6A, SCRT1, SERPINA4, SLC38A4, SRSF9, SSPN, SUGP2, TAF9, TNFRSF10A, TRERF1, TRIM29, TSPO, USP21, ZNF19, ZNF512B, ZNF740

Column: 1471-2164-14-110-S3.xls-Contextual_Gene_Set_TCGA-GBM-Unnamed_97
Caption: to immune systems, as the 10 most statistically significant annotations are listed in Table **3**  Additional file 3supplementary_data.xls, 3406K  Click here for file
Genes (51): ALAS2, ANKLE1, APOA5, AQP10, ARID5B, BMP1, C1RL, CABP2, CNOT6L, CYB5R3, CYP2D7, DYNLT5, ELOA, ELP6, ENAH, EPB41L2, F2, FUT6, GJC2, HDDC2, HEATR6, HOGA1, HSD17B7, INTS3, MAGEA8, MCEE, MED14, MRPL10, MYO15B, PLXNC1, POLE, PPRC1, PRB2, PSAT1, PVR, RAX2, RHBDD2, SEMG2, SFXN1, SGSM2, SHH, SLC24A5, SMS, TAF2, TAS1R3, TCF4, TRPV5, TSG101, TVP23B, VPS4B, ZFP42

Column: 1471-2164-14-110-S3.xls-Contextual_Gene_Set_TCGA-GBM-Unnamed_98
Caption: to immune systems, as the 10 most statistically significant annotations are listed in Table **3**  Additional file 3supplementary_data.xls, 3406K  Click here for file
Genes (49): A2ML1, AIMP2, AK2, ARFRP1, ASCC1, CAPN15, CCL27, CDC123, CIMAP2, CLDN9, COQ7, CYB5R4, DDX42, DGKB, ETF1, FAM47C, FLYWCH1, KLHL17, MACROH2A2, MAGEA3, MRPL2, NBEAL2, NELFE, NME1, OR10H4, OR1Q1, OR6C4, PDCD6, PDE7A, PLA2G2A, RC3H2, RIC3, SCRT1, SNX22, SPA17, SPATA1, SVIL, SYNE3, TARBP1, TMEM26, TSFM, TTC21A, TUBGCP6, UMODL1, WAS, WDR24, YAF2, YIPF3, ZBTB47

Column: 1471-2164-14-110-S3.xls-Contextual_Gene_Set_TCGA-GBM-Unnamed_99
Caption: to immune systems, as the 10 most statistically significant annotations are listed in Table **3**  Additional file 3supplementary_data.xls, 3406K  Click here for file
Genes (51): ABCE1, AGO2, AGRP, AP2B1, APOA5, ARPC1B, BOD1L2, C1orf35, CD1C, CEP44, DAZAP2, EIF4G1, FABP5, FAM78A, FEZ1, GAPVD1, GMIP, GPR158, GPR171, KAT2A, KAT7, KIDINS220, KIF1C, LHFPL1, MEGF6, MISP, MMP1, MRPL23, MRPL30, MUC5B, NDUFA9, NR1H4, NXNL1, PPARG, PPP1R8, PSPC1, RPL41, RTN4RL2, SERPINA12, SERPINF2, SLC25A25, SLIT1, SPATS1, SRD5A3, SUPT5H, TBCB, TIMM8A, TMPRSS6, TRAM2, ZNF512B, ZNF740

Column: 1471-2164-14-110-S3.xls-Contextual_Gene_Set_TCGA-GBM-Unnamed_100
Caption: to immune systems, as the 10 most statistically significant annotations are listed in Table **3**  Additional file 3supplementary_data.xls, 3406K  Click here for file
Genes (49): AHSG, ARHGAP32, ASIC1, ATAT1, BIRC3, CACTIN, CCKAR, DDX54, EXOSC9, GPR180, GTF2B, HERC2, HOGA1, HYLS1, MCEE, MCPH1, NACA, NDRG2, NDUFS3, NHLH2, NOTCH2, NR2F6, NUP43, OR56A3, PARVB, PLA2G7, PRLH, PRLHR, PVR, RAX2, RBP5, RDM1, RHEX, RPP30, SELENOH, SGTA, SHISA4, SLC35E2B, SLC39A5, SNUPN, ST13, TMEM108, TNMD, TOMM20L, TSNAX, TSPY2, ZNF43, ZNF512, ZWINT

Column: 1471-2164-14-110-S3.xls-Contextual_Gene_Set_TCGA-GBM-Unnamed_101
Caption: to immune systems, as the 10 most statistically significant annotations are listed in Table **3**  Additional file 3supplementary_data.xls, 3406K  Click here for file
Genes (50): ACADS, ACSM3, ADH4, ARFGAP3, ARMC12, BDH1, CAND1, CASKIN2, CLPB, CRCP, CSH2, CYRIB, DNAJC13, EGF, ERMAP, FBXO17, FCRL1, FKBP1A, GDAP1L1, GDPD4, HMBOX1, KLHL36, LAMTOR3, LCE2D, LMNTD2, MROH6, NLRP7, OR10Z1, OR2T34, OR52K2, PACSIN2, PDCD11, PRDM2, PTGR3, RDM1, RNF8, S100A14, SERPINA6, SH3BP1, SNX27, SOAT2, SPRING1, STRA6, SYVN1, TBXT, TOP1MT, UBE2T, USP45, ZNF280C, ZNF367

Column: 1471-2164-14-110-S3.xls-Contextual_Gene_Set_TCGA-GBM-Unnamed_102
Caption: to immune systems, as the 10 most statistically significant annotations are listed in Table **3**  Additional file 3supplementary_data.xls, 3406K  Click here for file
Genes (47): ACACA, ACADS, ADGRG4, AMBP, ANO8, APIP, ATP8B2, BCL2L15, BDH1, C20orf141, CENPN, CEP20, CHCHD7, CLCNKA, COL11A2, COLEC12, CRB3, CYP2A13, DR1, GNAO1, HAPLN4, HPN, KLK8, LMO1, LNPK, NRG2, NRROS, PARD6A, PSAT1, RAB11FIP1, SHQ1, SLC30A2, SNX12, SSH3, STK35, STOML2, SURF4, SYPL1, SYT16, THYN1, TP73, TRPM7, TUBGCP6, UBR1, YWHAE, ZNF571, ZNF708

Column: 1471-2164-14-110-S3.xls-Contextual_Gene_Set_TCGA-GBM-Unnamed_103
Caption: to immune systems, as the 10 most statistically significant annotations are listed in Table **3**  Additional file 3supplementary_data.xls, 3406K  Click here for file
Genes (47): AADAT, AGBL3, ANAPC13, ATOH1, CARM1, CFAP52, CHD2, CLPX, CYRIB, DCAF5, DUSP16, ELK4, EPHX2, ERN2, ETNPPL, FBXW2, FGF23, FLYWCH2, GALR2, GJC1, HDAC4, KCTD6, KLK8, LAMP2, MARCO, NFE2, NHLRC2, NUDT16, PPP2R1A, PSENEN, PURG, RFWD3, SCP2, SEC31B, SHQ1, SLC39A8, SLC6A18, SPANXC, SRCAP, SULT1E1, TAS2R14, TMEM158, TNFRSF10A, TNNC1, TYRP1, YLPM1, ZGPAT

Column: 1471-2164-14-110-S3.xls-Contextual_Gene_Set_TCGA-GBM-Unnamed_104
Caption: to immune systems, as the 10 most statistically significant annotations are listed in Table **3**  Additional file 3supplementary_data.xls, 3406K  Click here for file
Genes (49): ABCB8, ACBD4, AGBL3, ASB3, ATG10, B3GNT6, BCAP31, C12orf43, CDC14B, CERS3, CNMD, CRACR2A, CRISP1, CST4, DLX3, DOK2, DQX1, DUT, GALC, GOLGA1, GSTA2, HERPUD1, KLRC3, MED9, MINPP1, MRTFA, MYBPC3, NCAPH, OR51I1, PCBP2, PLA2R1, PLSCR4, PNRC2, PODXL, PRDM9, RBM14, RC3H2, RFWD3, S100P, SLIT1, SNRNP25, SPATA13, SPR, TNRC6A, TSHZ1, TSPYL4, UBE2F, UPK3B, YAF2

Column: 1471-2164-14-110-S3.xls-Contextual_Gene_Set_TCGA-GBM-Unnamed_105
Caption: to immune systems, as the 10 most statistically significant annotations are listed in Table **3**  Additional file 3supplementary_data.xls, 3406K  Click here for file
Genes (46): AGO2, ATP6AP2, BDH1, C22orf15, CBY2, CFLAR, CHRDL2, CLCN1, CYP2F1, DDX42, FTMT, GARIN3, HCAR2, ITGA2B, KCND3, KCTD19, LRRC34, LSM6, MAGI1, MSH2, NSMF, NUP210L, PEBP4, PYROXD1, RPS17, SETD2, SFI1, SIM1, SLC7A1, SNTB1, SOX5, SPNS3, STK11IP, STOM, STX4, SYNE4, THAP11, TJP3, TMEM165, TP73, TRPV5, VAMP3, WDR33, XRCC1, ZNF281, ZNF518A

Column: 1471-2164-14-110-S3.xls-Contextual_Gene_Set_TCGA-GBM-Unnamed_106
Caption: to immune systems, as the 10 most statistically significant annotations are listed in Table **3**  Additional file 3supplementary_data.xls, 3406K  Click here for file
Genes (49): ADGRB1, ASAP1, ATAT1, ATP8B2, BCKDHA, CD5, CDH20, CES3, CIMAP1C, DNAJB1, DRG1, EOLA2, EXOC3L4, FCGR1A, FMNL3, GAGE1, GDAP1L1, GPM6A, ILDR1, IRF2BPL, KLRC2, LIPN, LMAN1L, MAN2A1, MFAP1, NAT2, NR0B2, OR4C6, OR8D1, PASD1, PCCA, PHF20L1, PIK3R2, PNPLA1, PRAMEF8, PSAP, SGCA, SPAST, SRP72, SRSF7, TAB1, TAS1R1, TECTB, TIGD3, TLR4, TNFRSF21, TNK2, TXNL4B, TYRP1

Column: 1471-2164-14-110-S3.xls-Contextual_Gene_Set_TCGA-GBM-Unnamed_107
Caption: to immune systems, as the 10 most statistically significant annotations are listed in Table **3**  Additional file 3supplementary_data.xls, 3406K  Click here for file
Genes (48): ACAP3, AK2, ARSA, BOLA1, CCDC181, CCL21, CLDN8, CREG1, EFS, GMCL2, GNAO1, GRIN2D, HSH2D, IRGQ, LLGL2, LMO1, MAP3K11, MIB1, MRPL27, MTA1, MYL11, NAB2, NDUFS2, NRG2, OR13D1, PCSK9, PLPP1, PPP2R3C, RAB1A, RGS13, RNMT, RPL26, SEC24A, SEMG2, SLC29A2, SLC8B1, SPIDR, ST6GALNAC1, STPG4, SUSD5, TBC1D24, TJP3, ZBTB7A, ZMIZ2, ZNF141, ZNF438, ZNF449, ZNF629

Column: 1471-2164-14-110-S3.xls-Contextual_Gene_Set_TCGA-GBM-Unnamed_108
Caption: to immune systems, as the 10 most statistically significant annotations are listed in Table **3**  Additional file 3supplementary_data.xls, 3406K  Click here for file
Genes (42): ACTG1, ADAMTSL5, ALPL, AMTN, C8A, CD5, EIF4G1, ELF3, ENY2, ESRP2, GLRX, IL36R, INKA2, IRGQ, JRK, KLHL23, LCE3B, MRPL3, MTCH2, NDUFAF6, NR0B2, NSMF, NT5C3A, OR10A7, PDCD10, PI15, PITX3, PLCB2, PPM1B, PSME3IP1, SCAMP4, SMPDL3B, STRN3, TEDC1, THOP1, TPP1, TPT1, UBP1, UST, ZBTB43, ZBTB44, ZNF208

Column: 1471-2164-14-110-S3.xls-Contextual_Gene_Set_TCGA-GBM-Unnamed_109
Caption: to immune systems, as the 10 most statistically significant annotations are listed in Table **3**  Additional file 3supplementary_data.xls, 3406K  Click here for file
Genes (44): AGR2, ALDH18A1, AP3D1, ARRB2, CDC42EP1, CHD7, COMT, CREB3L3, CSPG5, CTDP1, DDX42, DNAJB9, DTD1, EIF4B, FMNL3, GON7, IPO7, KCNK5, LAMTOR3, MED24, NDRG4, NDST4, NSFL1C, NUDT21, OR1E1, OR51A4, ORC5, PBOV1, PROCR, PRRC2C, PTPN12, RAVER2, SMOC1, SSH1, STAG3, SUPT4H1, TDRD10, THRA, TMEM106C, WFDC8, YEATS2, ZNF30, ZNF396, ZNF695

Column: 1471-2164-14-110-S3.xls-Contextual_Gene_Set_TCGA-GBM-Unnamed_110
Caption: to immune systems, as the 10 most statistically significant annotations are listed in Table **3**  Additional file 3supplementary_data.xls, 3406K  Click here for file
Genes (46): AFF4, APC, ATP11A, BET1L, CASP10, CCDC78, CD300E, CDH19, CDX2, DDX54, DHFR, DNAJB2, FANK1, FBN3, GCLC, GMFB, GPR52, H2BC26, JHY, KIR3DL3, KRABD3, LTAP1, MAVS, MED24, MMP8, NBN, NKPD1, OR10J5, OR4K15, PAPSS1, PARP16, PODXL2, PSMB10, RMND5A, RNF14, RTTN, SLC30A7, SLC6A12, SPATA3, TNS4, TOP1MT, TUBG1, UBXN7, XKR8, ZNF519, ZSCAN2

Column: 1471-2164-14-110-S3.xls-Contextual_Gene_Set_TCGA-GBM-Unnamed_111
Caption: to immune systems, as the 10 most statistically significant annotations are listed in Table **3**  Additional file 3supplementary_data.xls, 3406K  Click here for file
Genes (46): AADAT, ABCC6, ADAMTSL5, AGAP2, BATF3, BEST2, CENPW, EPRS1, EPYC, EWSR1, EXOSC2, GK, GLIPR1L1, HCN3, IFIT5, KRT3, NAA38, NANOGP8, NCOA1, NDUFA2, NDUFS3, OR10H2, OR4P4, OXER1, PCDHGC3, PDE1C, PLCB2, POLR2A, RRP9, RUFY3, SEC24C, SLC12A3, SLC24A5, STOML2, THUMPD2, TM2D2, TM9SF3, TOMM20, TP53BP2, TTN, USP30, VN1R3, YOD1, ZBTB2, ZFYVE19, ZIC2

Column: 1471-2164-14-110-S3.xls-Contextual_Gene_Set_TCGA-GBM-Unnamed_112
Caption: to immune systems, as the 10 most statistically significant annotations are listed in Table **3**  Additional file 3supplementary_data.xls, 3406K  Click here for file
Genes (46): ASIC1, BICD2, CAST, COG8, CPN1, FBXO8, GDPD2, GPR162, GTF3C4, HTRA2, IFIT1, KPNA4, LPAR4, MACF1, MAFK, MPP1, MRPS15, MRPS18C, MTFR1L, MYL10, NANOG, NCAPH, NMNAT1, NOTUM, NXNL2, OR51G1, OR7E24, ORMDL3, PKLR, PPCS, PPT2, PTPRCAP, RBPJL, RECQL, RNASEH2A, RTF2, SMPDL3B, SPATA32, SPTLC1, STBD1, SYCN, TBC1D7, TNPO2, TUBB8, ZC3H18, ZNF721

Column: 1471-2164-14-110-S3.xls-Contextual_Gene_Set_TCGA-GBM-Unnamed_113
Caption: to immune systems, as the 10 most statistically significant annotations are listed in Table **3**  Additional file 3supplementary_data.xls, 3406K  Click here for file
Genes (44): ACTL10, ACTN1, AGAP2, ANXA3, BSND, CASP10, CLDN17, COL20A1, CYP2U1, DCBLD2, DDX27, DIAPH3, DMAP1, GCLM, HES5, HIRIP3, KCND2, LCE4A, MSRB3, NCAPD2, NDUFB5, OR10Z1, OR5L1, PDZK1, PGM5, PHLPP1, PRPF18, PTGES, RBM27, REN, RHBDD2, RMND5A, S100A12, SIKE1, SLC49A3, SSPN, SYNE4, THUMPD2, THYN1, TMEM186, TMEM52B, TMPRSS6, UBE2E3, VWF

Column: 1471-2164-14-110-S3.xls-Contextual_Gene_Set_TCGA-GBM-Unnamed_114
Caption: to immune systems, as the 10 most statistically significant annotations are listed in Table **3**  Additional file 3supplementary_data.xls, 3406K  Click here for file
Genes (44): A3GALT2, ACACB, AK8, AMY2B, ANAPC13, ANO8, APEX2, C1GALT1, CBARP, CCN2, CHST3, DAPP1, DCC, ELMO3, ESYT1, GABRB1, JOSD2, MAPKAP1, MLF1, MOSPD2, MRPS23, NACA2, NFATC2IP, NOPCHAP1, NRROS, OR51I2, ORC1, PACS2, PAX9, PTGDR2, RBM33, RIF1, RND2, SAGE1, SMOC1, SPATA33, SPRR1A, TCEA3, TMUB2, TXNDC5, VGLL1, WASHC5, YIPF3, ZFYVE19

Column: 1471-2164-14-110-S3.xls-Contextual_Gene_Set_TCGA-GBM-Unnamed_115
Caption: to immune systems, as the 10 most statistically significant annotations are listed in Table **3**  Additional file 3supplementary_data.xls, 3406K  Click here for file
Genes (45): ABO, ACKR5, ADAMTS15, AGMAT, ALS2CL, ANGEL1, ATG4B, ATP11C, C18orf54, CPZ, CREB3L3, DKK4, DYNLT5, ESRP2, FAAP100, FCRL1, GCM2, GPR107, INO80C, KAT7, KATNBL1, LDHC, LENG8, MANEAL, NFYB, NPBWR2, OCIAD1, OSER1, PAX7, PHLPP1, PSG3, PSMB10, RNF20, RUBCNL, SEC31B, SETD6, SF1, SNRNP25, SRD5A3, TES, TICRR, TMPRSS6, VBP1, VPS13D, ZBTB14

Column: 1471-2164-14-110-S3.xls-Contextual_Gene_Set_TCGA-GBM-Unnamed_116
Caption: to immune systems, as the 10 most statistically significant annotations are listed in Table **3**  Additional file 3supplementary_data.xls, 3406K  Click here for file
Genes (44): ACP2, ANXA9, AP1M2, ASIC1, ATE1, BCAP31, CAMKMT, CCDC121, CNGB1, CSH1, DOLK, FANCG, GADD45GIP1, GFI1B, GOSR1, GPT, HBP1, HSFX1, HYAL1, KREMEN2, KRT35, KRT36, LDLRAP1, LRP3, LRP4, MARVELD2, MRPS18A, NKD2, OBP2B, ORC5, PDCD10, PPWD1, QTRT2, RABGAP1L, S100A11, SACK1F, SLC38A1, SLC7A14, SOX30, SPANXN3, TBC1D7, TBX1, VIPR2, WDR89

Column: 1471-2164-14-110-S3.xls-Contextual_Gene_Set_TCGA-GBM-Unnamed_117
Caption: to immune systems, as the 10 most statistically significant annotations are listed in Table **3**  Additional file 3supplementary_data.xls, 3406K  Click here for file
Genes (43): ABL2, AGR2, AHNAK, ARHGAP29, C1orf116, C1orf52, CHRNG, CLDN8, CS, EFS, ENAH, FRMD4B, GAR1, GLRA1, GOLT1A, GPT2, HIPK1, IL23A, JOSD2, KAT8, KDR, L3MBTL2, LRRC37A2, MLLT10, NCOA4, NUP43, OR4K17, PMP22, PMPCA, PNRC2, S100G, SLC16A9, SLC5A9, STKLD1, TGM7, TMEM165, TMEM174, TOP2B, TRIM49, TTC31, VEGFC, WAS, ZNF155

Column: 1471-2164-14-110-S3.xls-Contextual_Gene_Set_TCGA-GBM-Unnamed_118
Caption: to immune systems, as the 10 most statistically significant annotations are listed in Table **3**  Additional file 3supplementary_data.xls, 3406K  Click here for file
Genes (45): ACP4, ALG12, ANK1, ASXL3, ATP5MC2, BACH2, BAIAP2L1, BPIFA3, C18orf54, CELF2, CLCA2, COLEC10, CRIPTO, CYP26A1, DBF4B, DENR, DGKB, DRG1, EP300, EVPL, IFT20, ITIH6, MAN2A2, MRPL27, MYOM1, NT5M, NUDT9, OPA3, OSMR, PAQR3, PARP11, PUM3, RAPGEF4, RNF14, SEC31A, SLC18A3, SLC35A3, STEAP4, TFF2, TGFBR3, TGM7, TOPBP1, TSPO, ZNF19, ZSWIM1

Column: 1471-2164-14-110-S3.xls-Contextual_Gene_Set_TCGA-GBM-Unnamed_119
Caption: to immune systems, as the 10 most statistically significant annotations are listed in Table **3**  Additional file 3supplementary_data.xls, 3406K  Click here for file
Genes (42): AADACL2, AASDHPPT, ALDH4A1, ANGEL2, ANKS4B, CAP1, CHST5, CLC, CLDN7, CLEC10A, CREG1, CRYBG2, DDX18, DPP4, DRG1, DSC2, FOXRED2, GDF3, GJB2, GNRH2, KAT2A, KIR2DS1, MAN2A1, MAPK12, MRPS12, NF2, NFX1, PKLR, PLCXD2, POGK, RBM43, RCAN1, SLCO4A1, SMG6, SMIM29, SPCS1, STRADA, TM4SF4, TMEM184C, TOPBP1, TRERF1, TRIM29

Column: 1471-2164-14-110-S3.xls-Contextual_Gene_Set_TCGA-GBM-Unnamed_120
Caption: to immune systems, as the 10 most statistically significant annotations are listed in Table **3**  Additional file 3supplementary_data.xls, 3406K  Click here for file
Genes (44): ABCC6, ACAP1, ADAMTS1, ADGRB1, ALPI, ANXA9, ARPC3, ASCC1, ATP6AP1, BARX2, CDC42BPG, CENPH, CHCHD7, CYP4A11, DEFB103A, EFNB3, EIF3F, EXOC3L4, FCGR1A, FGF9, GAPVD1, KAT8, KLF12, LCN2, LRRC8A, MRPS12, NDUFA2, NUB1, OPHN1, OR52N2, PABPC5, PEX13, PGC, PSAP, PWWP2A, SPIB, TCFL5, TMEM154, TMEM222, UBR2, VTA1, WDFY4, YIPF2, ZNF33A

Column: 1471-2164-14-110-S3.xls-Contextual_Gene_Set_TCGA-GBM-Unnamed_121
Caption: to immune systems, as the 10 most statistically significant annotations are listed in Table **3**  Additional file 3supplementary_data.xls, 3406K  Click here for file
Genes (43): ABHD18, ACTL10, AP2B1, B3GNT7, CD52, CLDN10, CRIPT, CROCC, DAO, DHX37, DIPK1B, ELMOD2, ELP6, HAX1, HOXD1, IL20, ITIH2, KCNT2, LELP1, LY6K, LYST, MAD2L1, MEX3C, NBEAL2, NEU4, NPSR1, OR2B2, OTP, PABPC5, PHF23, PIK3C2G, PLA2G4B, RFXAP, RPL26, RPL30, SNX27, SPTLC3, TCF7L2, TERT, TMPRSS13, UBASH3B, ZNF37A, ZNF512

Column: 1471-2164-14-110-S3.xls-Contextual_Gene_Set_TCGA-GBM-Unnamed_122
Caption: to immune systems, as the 10 most statistically significant annotations are listed in Table **3**  Additional file 3supplementary_data.xls, 3406K  Click here for file
Genes (41): AADAC, AKIP1, ANKLE1, ANPEP, CALHM3, CCL1, CDCA5, CHP2, CHRM4, DUSP10, FGF2, FOXO3, GJA4, HES7, HSD17B7, INTS3, KCTD19, LRRC34, MAD2L1, MRPL3, MRPL43, NIBAN3, NTS, PCNX2, PHLDA3, POMT1, PPIL2, PRELID2, PSAT1, RCBTB1, SERBP1, SERPINA6, SGMS2, SHLD1, SLAMF6, TMEM94, TTC32, TXNDC11, UBR2, WFDC13, ZNF284

Column: 1471-2164-14-110-S3.xls-Contextual_Gene_Set_TCGA-GBM-Unnamed_123
Caption: to immune systems, as the 10 most statistically significant annotations are listed in Table **3**  Additional file 3supplementary_data.xls, 3406K  Click here for file
Genes (41): ADGRB2, ANKRD36B, ARMC12, ATF7, AXL, BRD1, CDC42SE1, CIB3, CRIPTO, CXCR5, DHPS, F7, FABP4, FAM110C, FGF2, GPR162, GPR173, IFT54, KIF13B, LRRC8A, LTC4S, MMADHC, MRM3, MSL3, PRSS8, PSMB7, RAB25, RBM12B, RNF141, SMPDL3A, SPAST, SSX3, TFG, TMEM94, TRIP4, TTC13, ULBP2, UPK3A, YIPF6, ZNF449, ZNF676

Column: 1471-2164-14-110-S3.xls-Contextual_Gene_Set_TCGA-GBM-Unnamed_124
Caption: to immune systems, as the 10 most statistically significant annotations are listed in Table **3**  Additional file 3supplementary_data.xls, 3406K  Click here for file
Genes (40): BRCC3, C1QTNF9, CAST, CCNB1, CD1E, CNOT6L, COL6A3, COLEC10, CSH2, CSNK1E, DEFB114, DHTKD1, DPH5, E2F3, GATA3, GJB3, HNRNPH3, IPO7, KDM4B, LGALS3, LMTK3, MAGEF1, MAP3K3, MYCBPAP, NEURL2, OGN, ORAI2, PABPC1, PARD6A, PDE4C, PPP1R14A, SIRT1, SLC20A2, STKLD1, TDRD12, TERT, TICRR, TNS2, UBA3, ZBTB11

Column: 1471-2164-14-110-S3.xls-Contextual_Gene_Set_TCGA-GBM-Unnamed_125
Caption: to immune systems, as the 10 most statistically significant annotations are listed in Table **3**  Additional file 3supplementary_data.xls, 3406K  Click here for file
Genes (41): AMMECR1L, BCLAF3, C1orf35, CDKN1B, CHLSN, CHMP4B, CHMP6, COG4, COPS9, CSNK1E, CYP2F1, DHX32, DNAJC18, EPN2, ERCC6L, FGF20, FMNL2, FOXO3, GPN3, HSD17B2, IFNL1, JHY, KRT76, LCE3E, MDN1, MED1, MMS22L, MYCBP, NAAA, OR11H4, PEBP4, PLK3, SAT2, SERPINA6, SLC1A2, SP140, SPECC1L, TMF1, TRIR, TTC21A, TUBG1

Column: 1471-2164-14-110-S3.xls-Contextual_Gene_Set_TCGA-GBM-Unnamed_126
Caption: to immune systems, as the 10 most statistically significant annotations are listed in Table **3**  Additional file 3supplementary_data.xls, 3406K  Click here for file
Genes (40): ABCG5, ACTG2, ARG1, ARL6IP1, ASB7, ATP11C, B3GALT6, COPZ2, CRAMP1, HEATR6, KIF1C, KLK9, MBOAT2, MORC4, NAT8, NDUFA13, NIP7, NOTUM, NUB1, PDGFRB, PIGH, PLAGL2, RFTN2, RNF39, RNF44, SERPINB13, SLC13A1, SLC30A8, SNX29, TERT, TM2D2, TMC8, TNRC6A, WDR59, XRCC5, YIPF4, ZBTB41, ZCCHC24, ZFR, ZNF35

Column: 1471-2164-14-110-S3.xls-Contextual_Gene_Set_TCGA-GBM-Unnamed_127
Caption: to immune systems, as the 10 most statistically significant annotations are listed in Table **3**  Additional file 3supplementary_data.xls, 3406K  Click here for file
Genes (42): AP1M2, ARFRP1, C4orf36, CEACAM3, CIZ1, CLCN1, DDAH2, EIF3H, FGF23, HAUS2, HERC2, HPS4, IFT20, IL15RA, ITGB1BP1, KCNJ13, LRCH2, MAGEA4, MFAP1, MPZ, NFAM1, NUDT8, RAB21, RARRES1, RIT2, RNF34, SHH, SIRPG, SLC35E2B, SLC39A4, SLC51A, SLC66A3, SOX1, ST13, SUGP2, TAF1A, TECRL, TKTL2, TP53AIP1, TRIM69, WNT5B, ZNF99

Column: 1471-2164-14-110-S3.xls-Contextual_Gene_Set_TCGA-GBM-Unnamed_128
Caption: to immune systems, as the 10 most statistically significant annotations are listed in Table **3**  Additional file 3supplementary_data.xls, 3406K  Click here for file
Genes (38): ARHGAP29, ATP6V1C2, BSN, CCL25, CEP162, CLTCL1, COG4, CREG1, CRYBG2, DTWD2, EFS, EPN2, ESX1, FAM120B, GDPD4, GPT2, H2BC14, KAZALD1, KIR2DS4, LEO1, MCM10, MEOX2, MORC1, NARF, POLE, PRR14L, RAB7A, SCAMP3, SCNN1A, SECTM1, SRP9, STK11, TIE1, TMF1, TRA, VBP1, ZMIZ2, ZNF287

Column: 1471-2164-14-110-S3.xls-Contextual_Gene_Set_TCGA-GBM-Unnamed_129
Caption: to immune systems, as the 10 most statistically significant annotations are listed in Table **3**  Additional file 3supplementary_data.xls, 3406K  Click here for file
Genes (44): AADACL2, AGFG1, APOA5, AREG, BCL2L15, CGN, CLDN15, CRHR1, CSNK1E, DET1, EID1, EIF2B5, FBF1, FOXH1, GDAP1L1, HSD17B7, INO80C, KRT19, LEO1, LRRC56, MFHAS1, NT5C2, NUDT13, OVOL1, POGZ, POLR2H, PTGR2, RGS5, RTL3, SCARB2, SDC4, SERPINA6, SLC34A1, SPAG5, SSH3, TCEA3, TDRD10, TK2, TMEM45B, TMPRSS6, TNRC6A, WDR82, WSCD1, ZNF449
